Paper: PMC10587983
Source: Rummagene, which extracts columns of genes from supplementary tables. Genes are given as human symbols even where the study used another organism, and not in the table's order.

Column: CAM4-12-19850-s001.docx-0-Gene
Caption: The 10 genes with the highest correlation coefficients were made into circle chart (Figure **S1**)  Table S1  Click here for additional data file
Genes (10): ARMC1, ATP6V1H, CLIP2, COPS5, MGAT2, NCOR2, RAB43, SUN2, TCEA1, TMEM68
